Paper: PMC11674045
Source: Rummagene, which extracts columns of genes from supplementary tables. Genes are given as human symbols even where the study used another organism, and not in the table's order.

Column: cells-13-02076.nxml-Table_2-Gene
Genes (7): PFN1 TARDBP SOD1 ALS2 DCTN1 FUS KIF5A
